Source: Rummagene, which extracts columns of genes from supplementary tables. Genes are given as human symbols even where the study used another organism, and not in the table's order.

Genes (54): HOXB13, MSMB, ANO7, PDE9A, SPDEF, KLK4, DPP4, SLC44A4, MAF, ASTN2, BMPR1B, NIPAL3, GMPR, KLK2, SLC30A4, ACLY, ACSL1, ZNF827, KIF5C, TM7SF2, PDE11A, CLGN, RAB27A, GREB1, CANT1, ACP3, EPHX2, ZNF532, FOLH1, KLK3, RDH11, RCAN3, SPOCK1, LCP1, PEBP4, SCD, CREB3L4, NPY, NEFH, STEAP2, RAB3B, CPNE4, SYT7, ANTXR2, NKX3-1, GLMP, PLA2G2A, AFF3, SOAT1, NAAA, SLC22A3, TMPRSS2, SLC22A17, SLC45A3
Column: 13073_2025_1432_MOESM4_ESM.xlsx-Human_prostate_signatures-Unnamed_1

Genes (56): MGP, HMGCS2, ARHGAP26, MISP, ADGRF1, SPINK1, CXCL6, BNIPL, PPM1L, MYBPC1, WNT5A, MUC20, LURAP1L, C3, PSCA, LXN, CPA6, MUC15, PDZK1IP1, CXCL17, DHRS2, CAPN8, FXYD3, HLA-DMA, CEACAM6, RARRES1, ELF5, CRYM, PLCE1, FCGBP, GSTA1, IGFBP3, MMP7, MUC4, HLA-DRB1, PROM1, SRCAP, SLITRK6, AGR3, CRABP2, PALM3, CX3CL1, PIGR, GABRP, AGR2, UPK1A, SRD5A2, RHOV, IGFBP5, KRT4, CP, SRD5A3, MUC1, LYZ, CAPN13, AQP3
Column: 13073_2025_1432_MOESM4_ESM.xlsx-Human_prostate_signatures-Unnamed_2

Genes (57): SRGAP3, PSCA, HPGD, ANXA8, DHRS2, FABP5, SLC2A1, LY6D, FRMD6, CLEC2B, CAPNS2, THOC7, KRT17, CMIP, KRT13, DAPL1, ABCC5, S100A2, PTPN13, OVOL1, SERPINB5, KRT5, SYT8, ALDH5A1, SLC40A1, GOLGA8A, GPX2, SPAG16, TP63, DSC3, KCTD1, HBEGF, GLRX3, IGFBP5, RGS12, LYPD3, WNT5A, NIFK, MSN, PLPP2, KRT6A, MUC4, CAPN8, SLC14A1, KRT15, ST3GAL5, TRIM31, HSD17B10, SLITRK6, AQP3, TMPRSS11E, DENND2C, SDCBP2, LAD1, AREG, NME1, CSTA
Column: 13073_2025_1432_MOESM4_ESM.xlsx-Human_prostate_signatures-Unnamed_3

Genes (57): MUC15, PIK3C2G, COL18A1, RBMS3, HOXD8, PNMT, HOXB7, RERG, CSTA, TGFBR3, ENPP1, SCARA3, KRT7, ALDH1A1, SYNE1, HOXB6, DKK3, HOXB9, CLU, POU3F3, NDRG4, PIP, SPINK2, HCAR3, PTPRM, KRT14, SLCO2A1, CLDN1, KRT19, TBX2, SLC16A12, CAVIN2, TIMP3, PGC, SFRP1, HCAR2, EGR1, KRT15, PAX8, FLRT3, ANO1, PGGHG, HOXB8, S100A14, CYP4F8, KRT5, TNS4, CLMB, COL16A1, KRT17, EMX2, SERPINF1, PPARGC1A, S100A2, TP63, PDLIM1, SPARC
Column: 13073_2025_1432_MOESM4_ESM.xlsx-Human_prostate_signatures-Unnamed_4

Genes (39): SELENOM, LGALS1, DCN, TIMP1, EEF1A1, MGP, C1R, MMP2, WNT2, IGFBP5, PTN, LUM, SPARCL1, PLPP3, C1S, HLA-A, VIM, CD63, B2M, SERPING1, SERPINF1, C11orf96, FTL, MFAP4, APOD, GEM, ANXA5, IGFBP7, COL6A2, MT2A, EIF1, TFPI, EMP3, FTH1, FGFR1, S100A6, FBLN1, LTBP4, CFD
Column: 13073_2025_1432_MOESM4_ESM.xlsx-Human_prostate_signatures-Unnamed_5

Genes (38): LPP, TPM1, ACTG2, RGS5, CKB, RERGL, MYL6, CALD1, SPEG, DSTN, TPM2, ACTB, HSPB1, LGALS1, PALLD, ACTA2, PPP1R14A, TAGLN, SMTN, SPARCL1, FHL1, COX6C, MYH11, CRYAB, MED1, CSRP1, MYL9, DES, RPL41, MYLK, IGFBP7, FLNA, COX7A1, CNN1, CASQ2, TMSB4X, COX7C, TPPP3
Column: 13073_2025_1432_MOESM4_ESM.xlsx-Human_prostate_signatures-Unnamed_6

Genes (39): LURAP1L, CRISPLD2, GJA4, FTH1, PTMA, KCNJ8, EIF1, MT2A, EEF1A1, ADIRF, LGALS1, SLC25A6, MTHFD2, PTH1R, HIGD1B, RGS5, IFITM3, B2M, COL6A2, MT1A, TIMP3, ADAMTS4, GUCY1A2, STEAP4, BGN, TAGLN, TMSB4X, SPARCL1, MFGE8, ABCC9, GAPDH, C11orf96, FAU, IGFBP7, TPM2, EPAS1, CALD1, MYL9, S100A6
Column: 13073_2025_1432_MOESM4_ESM.xlsx-Human_prostate_signatures-Unnamed_7

Genes (83): MAFB, CAMK1, CLN3, FAM53C, TFF3, CCDC167, CBX4, TRPT1, SLC43A1, FAM174A, PMM1, MYL5, TMSB15A, SMUG1, C15orf61, RGS2, FABP5, ADRB1, FBP1, COX16, TPD52L1, CCN1, IGF1, ADRB2, SMIM1, ARHGEF26, MKKS, AMACR, BAMBI, GABPB1, PDZD11, C18orf32, NDUFA7, NUDT2, JAG1, BANK1, ARL5B, SLC39A4, TUBB2A, KLK12, MTHFS, B4GALT3, CKS2, HBEGF, REPS2, HCFC1R1, EEF1G, MRPL48, LRATD2, POLD4, DDAH2, THYN1, CAMKK2, MIPEP, TBPL1, SLC16A1, XPO6, CCDC57, TCEAL1, ARL3, ICAM3, ACSM1, SPON2, COQ7, IFT22, TFPT, POLR2J3, RNASET2, ZC3H11A, SIAH2, RUSC1, LRRC75A, CS, GJB1, STMN1, MYL6B, IFT27, MYADM, SKAP2, SDR39U1, LBH, SDHAF3, RASD1
Column: 13073_2025_1432_MOESM5_ESM.xlsx-Tumors_signatures-Unnamed_1

Genes (88): EMP1, H4C3, CRYAB, BIRC3, ATP1B1, GLRX, MGAT4B, PRSS3, CXCL2, NCOA7, IFNGR1, TAGLN2, CD74, ADIRF, CAPN2, GADD45A, ANKRD36C, CCL2, WFDC2, UCHL3, KCNK1, ETS2, HTATIP2, PDLIM1, S100A6, RAB11FIP1, PLPP2, COXFA4L3, LYN, KRT17, GCLM, GIPC1, FHL2, GSTP1, IL32, LGALS3, AQP3, ID3, BTG3, TYMP, PNP, PLAUR, ID1, ITGA2, ISG20, IER5L, EFHD2, KLF5, RARRES1, SPINK1, MT1M, BCL10, SYTL2, ANXA1, KRT15, S100P, DST, TNIP2, PLSCR1, OPTN, LCN2, SDC4, S100A13, TNFRSF12A, PDZK1IP1, TM2D2, USP53, SLFN5, LAMC2, MBD2, GPRC5A, PSMB8, SWAP70, ARPC1B, LAMB3, S100A16, S100A2, MALL, SRD5A3, SEPHS2, IER3, TIMP1, PRSS22, KRT7, ELF1, ERO1A, MYOF, GK
Column: 13073_2025_1432_MOESM5_ESM.xlsx-Tumors_signatures-Unnamed_2

Genes (83): ERG, CRISP3, MYL9, RAP1GAP, MINDY2, UQCC3, TMEM263, ATP5PF, NIPSNAP2, PDLIM3, SF3B6, HLA-DRA, NAA38, TMEM45B, MTERF4, TCIM, SEPTIN9, PLA2G7, SMIM26, CFAP97, NRP1, COL9A2, REX1BD, HS2ST1, CRACR2B, S100A6, ENC1, SMOC2, HLA-DRB1, TCEAL9, GJB1, FMC1-LUC7L2, COPS9, NAXE, CPNE1, GATD3, ARHGDIB, MACO1, GOLIM4, RBM22, PSCA, ATP5MC1, BORCS7, PDE3B, ARHGEF38, RTRAF, ELOC, ATP5MF, F3, SLC38A11, HLA-DPA1, TDRD1, HLA-DMB, ATG101, SELENOH, UFD1, TGM2, ATP5PD, METTL26, FNIP2, LAMC1, SIRAL2, ACER3, NSD3, BCOR, CACNA1D, PRKD1, ATP5MJ, HSD17B11, FIP1L1, ATP5ME, SELENOT, CRCP, DMAC1, ATP5F1E, STMP1, ATP5PO, APOD, CRIP2, RTF2, ITPR1, ATP5MK, F5
Column: 13073_2025_1432_MOESM5_ESM.xlsx-Tumors_signatures-Unnamed_3

Genes (87): PPP1R13B, CSGALNACT1, GNG4, SLC15A2, HGD, PRUNE2, PDE8B, CACNA2D1, TTLL7, PEBP4, UPK3A, LRRC9, SLC22A17, CYP39A1, RTN1, SLC22A3, USP9Y, MUC3A, DPY19L3, RWDD2A, THSD4, IL17RC, KIAA1217, TRPV6, NEO1, CHRM1, ACADL, NWD1, ENPP5, P2RY1, WNK4, PHGDH, SEMA3D, MYO5C, CFAP69, PLEKHH1, TMEM63A, PRKD1, ATP9A, MAPK10, TESK2, EML5, TENM1, ENHO, PARM1, OPHN1, CSAD, ARHGEF37, TNFRSF19, ARHGEF38, CGNL1, POTEI, PIGN, PTN, ZDHHC14, UNC5D, NEFH, B3GALNT2, SLC31A1, BMPR1A, APOL4, SPTBN2, SPTSSB, TTC6, CUX2, LGALS3BP, LSAMP, ERLIN2, PLA2G7, PRKAG2, CPAMD8, SYT1, FAM135A, P3H2, CPM, ADGRV1, HOXA13, CWH43, LAMB2, LPAR3, GABRG3, SLC22A23, MPPED2, STXBP5, ASTN2, PDE11A, GRHL2
Column: 13073_2025_1432_MOESM5_ESM.xlsx-Tumors_signatures-Unnamed_4

Paper: PMC11740708
